Source: Rummagene, which extracts columns of genes from supplementary tables. Genes are given as human symbols even where the study used another organism, and not in the table's order.

Genes (7): APC, CCNA1, CDH1, CDH13, FHIT, TIMP3, WIF1
Column: pone.0122495.s002.docx-0-Gene_Name
Caption: of the genes were amplified from bisulfite-converted DNA by PCR using primers indicated in **S1 Table**  PCR Primers and conditions for pyrosequencing assays targeting 10 tumor suppressor genes.(DOCX)  Click here for additional data file

Paper: PMC4380427
